Source: Rummagene, which extracts columns of genes from supplementary tables. Genes are given as human symbols even where the study used another organism, and not in the table's order.

Genes (701): AATF ABCB11 ABL1 ABRAXAS1 ACSL3 AGAP1 AHR AKT1 ALDH2 ALKBH1 ALKBH2 ALKBH3 ANKLE1 AP1B1 AP2B1 AP3B2 APC APEX1 APEX2 APLF APTX AR AREG ARHGAP26 ARHGEF12 ARID1A ARID2 ARIH1 ASF1A ASTE1 ASXL1 ATF2 ATM ATMIN ATP1A1 ATP23 ATP2B3 ATR ATRIP ATRX ATXN3 AURKA AXIN1 AXIN2 BABAM1 BABAM2 BAP1 BARD1 BAX BAZ1B BCCIP BCL10 BCL11B BCL7A BCOR BLM BMPR1A BRAP BRCA1 BRCA2 BRD3 BRIP1 BTG1 BTG2 BUB1 BUB1B CALR CAMTA1 CAND1 CARS1 CASP3 CASP8 CAV1 CBFA2T3 CCDC6 CCNA1 CCNA2 CCNB1 CCNB1IP1 CCND1 CCNE1 CCNH CCNO CD79A CDC14B CDC25A CDC25B CDC25C CDC45 CDC6 CDC73 CDH1 CDH11 CDH13 CDK1 CDK12 CDK2 CDK4 CDK6 CDK7 CDKN1B CDKN2A CDKN2C CDKN2D CDS2 CEBPA CEBPG CEP164 CETN2 CFAP52 CFTR CHAF1A CHAF1B CHD1L CHD4 CHEK1 CHEK2 CHIC2 CHRNA4 CIB1 CIC CIITA CINP CLP1 CLSPN CLTCL1 CNOT3 CNTLN CNTRL COL1A1 COL7A1 COP1 CPA1 CRB2 CREB1 CREB3L1 CREBBP CRY1 CRY2 CSNK1D CSNK1E CSTF1 CSTF2 CTBP1 CTCFL CTRC CUL4A CUL4B CYLD CYP19A1 CYP1A1 DAPK1 DAXX DBF4 DCLRE1A DCLRE1B DCLRE1C DDB1 DDB2 DDR1 DDX1 DDX19B DDX5 DHX9 DICER1 DIS3L2 DKC1 DMC1 DNA2 DNM2 DOCK8 DOT1L DTL DUSP3 DYRK2 E2F1 E2F2 E2F4 E2F6 EBF1 ECEL1 EEPD1 EGFR EIF4A2 EIF4EBP1 ELANE EME1 EME2 EMSY EP300 EPC2 EPCAM ERBB2 ERCC1 ERCC2 ERCC3 ERCC4 ERCC5 ERCC6 ERCC8 ESCO1 ESCO2 ESR1 ETS1 ETS2 ETV7 EXO1 EXT1 EXT2 EYA1 EYA2 EYA3 EYA4 FAAP100 FAAP24 FAH FAN1 FANCA FANCB FANCC FANCD2 FANCE FANCF FANCG FANCI FANCL FANCM FAS FBH1 FBXO11 FBXO6 FBXW7 FEN1 FGF10 FGFR2 FH FHIT FHL2 FLCN FOS FOXM1 FOXO3 FOXP1 FTO FUBP1 FZR1 GADD45A GADD45G GATA1 GATA3 GBA1 GEN1 GJB2 GPC3 GSTCD GSTP1 GTF2H1 GTF2H2C GTF2H3 GTF2H4 GTF2H5 H2AX HDAC1 HDAC2 HERPUD1 HFE HIC1 HINFP HMBS HMG20B HMGB1 HMGB2 HNF1A HOOK3 HOXA11 HOXA9 HSP90AB1 HSPA5 HUS1 ID4 IFI16 IFNB1 IGF1 IGHMBP2 IKBKG IKZF1 IL2 INO80 INTS3 IRS1 ITGA6 ITIH2 ITK JAK1 JAK2 JMY JUN KAT2B KAT5 KAT6B KCNH6 KDM5A KDM5C KDM6A KDSR KIF22 KIN KLF6 KLK3 KNL1 KPNA2 KRAS KRT5 LIG1 LIG3 LIG4 LMO4 LMO7 LRIG3 LTB MAP2K4 MAP3K1 MAX MBD2 MBD3 MBD4 MC1R MCPH1 MDC1 MDM2 MDM4 MED17 MED21 MEN1 MGMT MLH1 MLH3 MMS19 MN1 MNAT1 MNX1 MORF4L1 MORF4L2 MPG MRE11 MSH2 MSH3 MSH4 MSH5 MSH6 MTAP MUS81 MUTYH MYC MYH11 NABP1 NABP2 NBN NBR1 NCOA2 NCOA3 NCOA6 NDRG1 NEIL1 NEIL2 NEIL3 NEK1 NEK11 NELFB NF1 NF2 NFKB1 NHEJ1 NIN NINL NME1 NONO NOTCH1 NPM1 NR1H2 NR2E3 NR4A3 NSMCE1 NSMCE2 NTHL1 NUDT1 NUFIP1 NUMA1 NUP98 OGG1 OPTC PAFAH1B2 PALB2 PARG PARP1 PARP2 PARP3 PARP4 PATZ1 PAX5 PAX7 PBRM1 PCM1 PCNA PDCD1LG2 PDLIM4 PER1 PGM3 PGR PHF6 PHOX2B PIK3R1 PLAT PLK1 PLK3 PML PMS1 PMS2 PNKP POLA1 POLB POLD1 POLD2 POLD3 POLD4 POLE POLE2 POLG POLG2 POLH POLI POLK POLL POLN POLQ POLR2A POLR2H POLR2K POT1 POU2F1 POU4F1 POU4F2 PPM1D PPP1CA PPP2R5A PPP2R5B PPP2R5C PPP2R5D PPP2R5E PPP4C PRDM1 PRF1 PRKAR1A PRKCG PRKDC PRMT6 PRPF19 PRSS1 PSMD3 PTCH1 PTEN PTPRC PTPRH PTTG1 RAD1 RAD17 RAD18 RAD21 RAD23A RAD23B RAD50 RAD51 RAD51AP1 RAD51B RAD51C RAD51D RAD52 RAD54B RAD54L RAD54L2 RAD9A RAD9B RALGDS RANBP17 RASGRF1 RASSF1 RB1 RBBP4 RBBP7 RBBP8 RBL1 RBL2 RBM14 RBX1 RDM1 RECQL RECQL4 RECQL5 RELA REV1 REV3L RFC1 RFC2 RFC3 RFC4 RFC5 RFWD3 RHNO1 RHOH RINT1 RMI2 RNF11 RNF144B RNF168 RNF43 RNF8 RPA1 RPA2 RPA3 RPA4 RPAIN RPL10 RPL22 RPL5 RPS27L RPS3 RRAD RRM2B RTEL1 RUNX1 RUVBL2 SBDS SDC4 SDHA SDHAF2 SDHB SDHC SDHD SERPINA1 SETD2 SETMAR SETX SFPQ SH2B3 SH2D1A SHPRH SIRT1 SLC25A13 SLC30A9 SLC45A3 SLK SLX1A SLX4 SMAD3 SMAD4 SMARCA1 SMARCA2 SMARCA4 SMARCB1 SMARCD2 SMARCE1 SMC1A SMC3 SMC5 SMC6 SMG1 SMUG1 SMURF2 SOCS1 SOD1 SP1 SPO11 SPP1 SRBD1 SRGAP3 SRY SSRP1 STAG2 STAT1 STAT3 STAT5A STK11 SUCLA2 SUFU SUGT1 SUMO1 SUPT16H SUPT6H SUZ12 SYK TAOK1 TAOK2 TAOK3 TAPBP TCF3 TCF7L2 TCHP TDG TDP1 TELO2 TENT5C TERF1 TERF2 TERF2IP TERT TET1 TET2 TFDP1 TFDP2 TFE3 TFEB TGFBR1 THRAP3 TMEM127 TMEM161A TMPRSS2 TMPRSS7 TNFAIP3 TNFRSF14 TNP1 TOP1 TOP2A TOP3A TOPBP1 TOX3 TP53 TP53BP1 TP73 TRAF7 TREX1 TREX2 TRIM24 TRIM37 TRIM40 TRIP11 TRIP13 TSC1 TSC2 TSHR TSPAN17 TTC13 TTC5 TTL TUBG1 TUBGCP4 TUBGCP5 TUBGCP6 TYMS UBA1 UBE2A UBE2B UBE2D1 UBE2D3 UBE2I UBE2L3 UBE2N UBE2V1 UBE2V2 UBE4A UBE4B UBR5 UCP2 UHRF1 UIMC1 UNG UPF1 UROD USP1 USP28 USP3 UVRAG VCP VEGFA VHL WAS WDR33 WEE1 WIF1 WRN WRNIP1 WT1 WWP1 WWP2 XAB2 XPA XPC XRCC1 XRCC2 XRCC3 XRCC4 XRCC5 XRCC6 YWHAH YY1 ZBTB16 ZMYM2 ZNF331 ZNF350 ZNF384 ZRSR2 ZSWIM7
Column: pgen.1008344.s006.docx-0-Gene
Caption: role in DNA damage response and repair based on the criteria described in the **S1 Table**  List of 710 cancer-related genes sequenced in Series B of the discovery series.(DOCX)  Click here for additional data file

Genes (484): AATF ABCB11 ABL1 ABRAXAS1 AHR AKT1 ALKBH1 ALKBH2 ALKBH3 ANKLE1 AP3B2 APC APEX1 APLF APTX ARHGEF12 ARID1A ARID2 ARIH1 ASF1A ASTE1 ASXL1 ATF2 ATM ATMIN ATP23 ATR ATRIP ATXN3 AXIN1 AXIN2 BABAM1 BABAM2 BAP1 BARD1 BAX BAZ1B BCCIP BCL10 BLM BRCA1 BRCA2 BRD3 BRIP1 BTG2 BUB1 CALR CARS1 CASP3 CBFA2T3 CCDC6 CCNA1 CCNA2 CCNB1 CCND1 CCNE1 CCNH CCNO CDC14B CDC25A CDC25B CDC25C CDC45 CDC73 CDH1 CDK1 CDK12 CDK2 CDK4 CDK6 CDK7 CDKN1B CDKN2A CDKN2D CEBPG CEP164 CFTR CHAF1A CHAF1B CHD1L CHD4 CHEK1 CHEK2 CHRNA4 CIB1 CIC CINP CLSPN CLTCL1 CNOT3 CNTLN CNTRL COL1A1 COP1 CRB2 CREB1 CREB3L1 CREBBP CRY1 CRY2 CSNK1D CSNK1E CTCFL CUL4A CYP1A1 DBF4 DCLRE1A DCLRE1B DCLRE1C DDB1 DDB2 DDX1 DDX5 DICER1 DIS3L2 DMC1 DNA2 DNM2 DOCK8 DOT1L DTL DYRK2 E2F1 E2F2 E2F6 EBF1 ECEL1 EEPD1 EGFR ELANE EME1 EME2 EP300 EPC2 EPCAM ERBB2 ERCC1 ERCC2 ERCC3 ERCC4 ERCC5 ERCC6 ERCC6L2 ERCC8 ESCO2 ETS1 EXO1 EXT2 EYA1 EYA2 EYA3 EYA4 FAAP100 FAAP24 FAH FAN1 FANCA FANCC FANCD2 FANCE FANCF FANCG FANCI FANCL FANCM FBH1 FBXO6 FBXW7 FEN1 FGF10 FGFR2 FH FLCN FOS FOXM1 FOXO3 FTO FZR1 GADD45A GATA3 GEN1 GJB2 GSTP1 GTF2H1 GTF2H2C GTF2H3 GTF2H4 GTF2H5 HIC1 HINFP HMGB1 HMGB2 HOXA9 HUS1 IFI16 IGHMBP2 INIP INO80 INTS3 IRS1 ITGA6 JAK1 JAK2 JMY JUN KAT2B KAT5 KAT6B KIF22 KIN KLF6 KNL1 KPNA2 KRAS LIG1 LIG3 LIG4 LMO7 MBD2 MBD3 MBD4 MC1R MCPH1 MDM2 MDM4 MED17 MEN1 MGMT MLH1 MLH3 MMS19 MNAT1 MNX1 MORF4L1 MPG MRE11 MSH2 MSH3 MSH4 MSH5 MSH6 MUS81 MUTYH MYC MYH11 NABP2 NBN NCOA6 NDRG1 NEIL1 NEIL2 NEIL3 NEK1 NEK11 NFKB1 NHEJ1 NINL NME1 NOTCH1 NPM1 NSMCE1 NSMCE2 NTHL1 NUDT1 NUMA1 NUP98 OGG1 OPTC PALB2 PARG PARP1 PARP2 PARP3 PARP4 PCM1 PCNA PER1 PGM3 PGR PIK3R1 PLK1 PLK3 PML PMS1 PMS2 PNKP POLB POLD1 POLD2 POLD3 POLD4 POLE POLE2 POLG POLG2 POLH POLI POLK POLL POLN POLQ POLR2A POLR2H POU4F1 POU4F2 PPM1D PPP2R5A PPP2R5C PRF1 PRKCG PRMT6 PRPF19 PRSS1 PSMD3 PTCH1 PTPRC PTPRH PTTG1 RAD1 RAD17 RAD18 RAD21 RAD23A RAD23B RAD50 RAD51 RAD51AP1 RAD51B RAD51C RAD51D RAD52 RAD54B RAD54L RAD9A RAD9B RALGDS RANBP17 RASGRF1 RASSF1 RB1 RBBP4 RBBP8 RBL2 RBM14 RDM1 RECQL RECQL4 RECQL5 RELA REV1 REV3L RFC1 RFC2 RFC3 RFC4 RFC5 RFWD3 RHNO1 RINT1 RMI2 RNF168 RNF8 RPA1 RPA2 RPA3 RPAIN RPS27L RPS3 RRAD RRM2B RTEL1 RUNX1 RUVBL2 SDHA SDHB SDHC SDHD SERPINA1 SETD2 SETMAR SETX SFPQ SH2B3 SHPRH SIRT1 SLC30A9 SLK SLX4 SMAD3 SMAD4 SMARCA2 SMARCA4 SMARCB1 SMARCD2 SMC3 SMC5 SMC6 SMG1 SMUG1 SOCS1 SP1 SPO11 SPP1 SRBD1 SSRP1 STAT1 STAT3 STK11 SUFU SUPT16H SUZ12 TAOK1 TAOK2 TAOK3 TCF3 TDG TDP1 TELO2 TERF2 TERF2IP TERT TET1 TET2 TFDP1 TFDP2 TGFBR1 THRAP3 TMEM161A TMPRSS2 TMPRSS7 TNFAIP3 TNFRSF14 TOP2A TOP3A TOPBP1 TOX3 TP53 TP53BP1 TP73 TREX1 TRIM24 TRIP11 TRIP13 TSC1 TSC2 TSHR TTC5 TTL TUBGCP5 TUBGCP6 TYMS UBE2B UBE2D3 UBE2V1 UBE4B UBR5 UIMC1 UNG UPF1 USP1 USP28 USP3 UVRAG VCP VEGFA WDR33 WEE1 WRN WRNIP1 WT1 XAB2 XPA XPC XRCC1 XRCC2 XRCC3 XRCC4 XRCC5 XRCC6 YWHAH YY1 ZNF331 ZNF350 ZSWIM7
Column: pgen.1008344.s001.xlsx-chrall_fixed_1nosynsortedlowDNo-Gene
Caption: after filtering for rare exon and splicing variants (MAF ≤1%), and excluding synonymous mutations (**S1 Dataset**)  Summary variant table.List of rare variants (MAF<1%) identified for gene association test with observed allele frequencies in cases and controls for discovery series.(XLSX)  Click here for additional data file

Paper: PMC6742418
